Source: Rummagene, which extracts columns of genes from supplementary tables. Genes are given as human symbols even where the study used another organism, and not in the table's order.

Genes (12): STAC, DDX20, ACOD1, ALAS2, ERFE, C1QTNF12, CXCL10, IFI27, COIL, ADAMTSL4, SCAF4, MRC1
Column: Table_2.xlsx-sheet1-AccID; Table_2.xlsx-sheet1-Gene_name
Caption: Differentially expressed genes of the non-CR group  Click here for additional data file

Genes (245): CCDC39, POLI, CDT1, LRRK2, USP49, MYSM1, TFF3, FAM20A, TMEM144, IFIT2, SWT1, PKN2, FAR1, RPGR, RRM2, RASAL2, ZNF83, CDC20, LOC400499, AOC2, PLPPR3, GLDC, GOLGA8B, GATA2, DYNLT4, ITGB8, CLCN5, FCHO2, SLC7A5, EPS8, PGAP1, CHPF, EVI5, SLC4A1, MIS18BP1, REV3L, TNFRSF17, DDIT4, SREK1, MYO6, IFI44L, DMXL2, CD19, ABCA13, CPNE5, SYNJ1, PRP4K, NKTR, MCM2, ZNF484, ZBTB32, DPEP3, MUC5B, XAF1, ZNF37A, MET, FCGR2C, AMY2B, MT1F, TLR10, HDAC9, ENO4, UBE2C, MYBPC3, SERPING1, AKAP9, JAK2, CDCA5, AKAP12, MMP9, CHD1, SYNPO, MCEMP1, PYCR1, CHML, TMEM184A, PARP14, ESR2, CCNB1, GOLGA8N, CCDC191, KY, TENM1, ZNF345, ATP8B1, CROCC2, DDR2, IFT74, ALPL, HJURP, C19orf84, ABCA1, ZGRF1, SMO, SCARF1, BCAS4, LTN1, BCLAF3, CCR3, PRLR, ALK, DUSP14, PDGFRA, NHS, LUC7L3, DDHD1, POU2F1, CALCRL, FKTN, PHGDH, VPS13A, RSRP1, GARIN1A, G2E3, MFSD6L, ZCWPW1, DOCK4, FBXO30, CDHR5, FAM135A, SENP7, APOA2, KLRB1, FAM184B, SPDYE18, ITGAV, KIFC1, CRYBG3, HP, PAPLN, RNF175, USP50, TENT5A, ALAS2, ZDHHC19, IGLL5, MZB1, UBN2, CNTRL, IFIT1, WASHC4, ANKRD36, EPOP, TMEM220, BTAF1, DDX60L, BAZ2B, FMNL2, C1QB, TFEC, SAMD9L, BLTP1, EPB42, STMN1, ABCA5, JCHAIN, PLK1, BIRC5, H2AC25, MS4A4E, DST, CLEC12B, TTC14, SPDYE2, RBM44, TNFAIP2, PKMYT1, EGR1, RSAD2, PRPF39, CEP290, SCML1, ZNF700, IL10, ZMAT1, TMT1B, CCNA2, RNPC3, IFIT3, CD79A, S100A12, GOLGA8A, ATXN3, CCDC88A, HBD, ST3GAL6, FCRL5, C1QC, ITM2C, CD177, PNN, CC2D2A, SLC15A2, TLR6, ZWINT, GINS2, ALPK1, LIG4, ZMYM6, CENPM, TMPRSS9, USP9Y, A2M, SPDYC, QSER1, OSBPL10, TUT7, ZFYVE16, SIGLEC1, KIT, FGD6, CEP152, GPR84, IFI44, THBS1, CEP162, DUSP4, HDC, SDC4, RUFY4, ZNF33A, SLC60A1, MS4A14, MS4A2, SAMD9, CSAD, MOB1B, PAX5, EFCAB13, ZNF117, POU2AF1, DTL, CCDC82, TMOD2, SMTNL1, PI3, ZNF518A, EREG, BRWD3, EEA1, PCLAF, CA1, MYBL2, KCNAB3, KRT72
Column: DataSheet_1.csv--SYMBOL
Caption: Differentially expressed genes of one patient who received CHOEP treatment alone  Click here for additional data file

Genes (299): RNASE3, SMC6, RAB7B, LRRN3, COL4A5, KIFAP3, CUL2, CCL8, CEBPA, ALG6, CXCL3, ALYREF, ORAI3, RBM34, LMBRD2, DCLRE1B, OLFML2A, VWA1, WASF2, ROS1, AKAP9, CCL20, ROBO4, AZIN2, TIMP3, ITGA2, JCAD, ADISSP, CHRDL1, PGGT1B, SPINT2, CEP290, GOLGA4, UBA5, DAAM2, RFT1, GCC2, ADAM15, SLC6A13, CTSG, CHST13, ZNF710, CALN1, PGM1, MICU2, ESF1, FAM111A, TPSAB1, MET, SLC39A10, BCL2L13, ARAP2, CCL4L2, SKIC3, RECQL, DAP, MPHOSPH10, SMIM24, ETAA1, ZNF441, RETREG1, CCL4, CEBPZ, CASP3, SERINC2, HMGA2, KLHDC1, CRISP2, BAALC, AMY2B, TAF1D, NPR3, IFT80, OSMR, SPINK2, MGST1, NFE2L1, OFD1, TERF1, CTNNBIP1, POFUT1, HHEX, ALDH3B1, C1QTNF4, ATR, NREP, SMC3, SUMF1, TFF3, PEX39, NDUFA11, NOL8, ZNF761, MANEA, CCL7, ZNF768, ANKRD12, ABCD2, ADK, ERG, CCL3L3, GOPC, ZNF300, PGM2L1, RXFP1, IGSF10, SEC31B, CRHBP, LZTFL1, ACOD1, COMMD9, DEFA1, TOR4A, PRDM16, SLC43A1, ANKRD36B, GOLGA8A, C2CD5, IRF5, PGLS, VXN, CD34, FUT4, ZNF574, PPM1H, CRISP3, NUFIP1, ELN, KIF3A, CCL2, LHX6, IFT38, PPIG, CRLS1, TP53I3, RABEP1, EPHB2, TMEM175, ZNF525, ERCC6L2, SOWAHD, CPXM1, OLAH, HYAL3, SUCLA2, KCNMB4, EVPL, OR6N1, RBM41, VPS50, RGS1, EGFR, DEFA4, ZFAND3, TRIP11, CDC42EP4, EMID1, TTC39B, ZNF25, ZDBF2, N4BP2, ZNF521, TMEM69, LRP3, UBLCP1, LYL1, ATRX, CEP152, HOXB5, SLC29A3, LTAP1, F3, NDUFV3, NEK7, TMEM38A, MYCN, NCKAP5L, SYT5, CYTL1, TVP23C, ZNF829, DZIP3, PIK3CA, HLA-DRB5, CCDC144A, SHANK3, BPI, TUBE1, DLK1, TUBA1C, CCDC188, ZNF558, NEIL1, YWHAG, LIX1, ZNF527, CNTRL, SCT, TM7SF3, SCLY, KCTD9, KIAA1549, RIN1, DHX32, TMX3, GLMN, MYO1B, MAMDC2, RBAK, UGT2B11, FAH, NPIPB15, SLC12A1, GOLGA6L9, CEBPE, SHLD2, ZNF268, GOLGB1, NAP1L5, P2RY2, NBPF15, CYP2D6, ZNF510, SLFN5, SLC17A5, RAPGEF6, ZBED5, ZNF571, NPIPB4, PHYHIP, IL6ST, PAQR7, KBTBD11, STIM2, PRKACB, NPAT, RETN, TPR, TICAM1, NXF3, ZC3H13, IL1A, ZNF146, HTRA3, C3orf80, MTERF1, SPRED2, RPGRIP1L, TRIM71, PROM1, SRPK3, VAT1, CAPN11, ANKRD26, ARHGAP23, ZNF208, IL6, PITX1, PTPRD, CASP8AP2, TUSC1, THOC2, TBCK, LAMTOR1, ZNF296, ZNF567, GPR162, OBSL1, METTL14, ETHE1, CLEC2D, ANKHD1, COQ2, SYCE2, NOMO3, KTN1, HAUS3, ERFL, B3GAT2, GOLGA8B, HIBCH, DPYSL3, RNPEP, RIF1, P2RX5, CA1, TNFRSF10D, ZNF37A, AFMID, PSMB5, COXFA4L3, KBTBD12, ZNF629, ITGA9, CCDC82, MAP9, ASB13, CAVIN1, UACA
Column: Table_1.xlsx-sheet1-AccID
Caption: Differentially expressed genes of the CR group  Click here for additional data file

Genes (299): PITX1, MICU2, RAB7B, SYT5, AMY2B, IL1A, KIFAP3, TTC39B, ZNF571, HHEX, KBTBD11, P2RX5, CXCL3, FUT4, CD34, GOLGA4, F3, VPS50, SLC43A1, CCDC144A, ZNF629, GOLGA8A, PRDM16, SYCE2, TMEM38A, ADAM15, ERG, MYO1B, KBTBD12, LRRN3, ZNF761, PGM1, ZNF768, SUCLA2, RXFP1, TUBA1C, IL6, WASF2, VXN, DZIP3, PPM1H, ELN, GLMN, NXF3, ORAI3, COL4A5, LAMTOR1, GOLGA6L9, SMIM24, CASP3, AZIN2, ROBO4, ANKRD12, ITGA9, SKIC3, SHANK3, RIF1, SLFN5, TM7SF3, MANEA, ZNF208, STIM2, ZNF25, ITGA2, ALG6, NEK7, MGST1, GOPC, RBM41, HIBCH, C3orf80, SCLY, RFT1, CNTRL, TFF3, CCL4, IRF5, ADK, TP53I3, SLC29A3, RECQL, TIMP3, SMC6, CPXM1, ZC3H13, ZNF574, ARHGAP23, ZNF525, TMEM69, RBAK, N4BP2, EPHB2, TUSC1, CLEC2D, TERF1, TRIM71, ZNF300, RIN1, DPYSL3, EMID1, METTL14, C2CD5, TAF1D, TBCK, CAVIN1, SLC6A13, DCLRE1B, SOWAHD, EGFR, KIAA1549, TMEM175, CRISP2, CEBPA, OFD1, ZNF510, ZDBF2, SCT, NDUFA11, OLFML2A, OBSL1, SPRED2, CEP290, ZNF558, DAP, KTN1, ZNF146, KCNMB4, CRISP3, P2RY2, SUMF1, OR6N1, HAUS3, ZNF527, ETHE1, CEBPE, RGS1, CTNNBIP1, ROS1, KIF3A, RETREG1, COMMD9, CUL2, ZNF829, ANKHD1, TNFRSF10D, OLAH, DAAM2, CDC42EP4, RNPEP, HOXB5, MAP9, NPR3, LRP3, HMGA2, CCL2, CHST13, SLC17A5, SRPK3, MYCN, NPIPB4, CTSG, PHYHIP, NPBWR1, ANKRD26, BCL2L13, CA1, FAM111A, GCC2, PPIG, PGM2L1, PTPRD, NEIL1, BPI, TOR4A, IGSF10, HTRA3, SERINC2, NFE2L1, MPHOSPH10, CHRDL1, ZNF441, ZFAND3, KLHDC1, HLA-DRB5, PSMB5, RABEP1, IFT38, SHLD2, PGLS, LHX6, FAH, PGGT1B, ANKRD36B, RAPGEF6, UACA, SPINK2, PAQR7, NUFIP1, COXFA4L3, TPSAB1, DLK1, MET, IL6ST, SLC12A1, LTAP1, AFMID, VWA1, ZNF296, BAALC, VAT1, YWHAG, SMC3, B3GAT2, ALDH3B1, TUBE1, PRKACB, TMX3, ATR, RNASE3, NAP1L5, UBA5, ZNF567, ATRX, LMBRD2, ABCD2, GOLGA8B, CCL20, CCL4L2, TVP23C, NPIPB15, GPR162, CCDC82, CEBPZ, DEFA4, RPGRIP1L, PROM1, CALN1, SLC39A10, HYAL3, ESF1, KCTD9, ALYREF, ACOD1, CRLS1, CYTL1, NOL8, ZNF710, AKAP9, CEP152, CCL8, ADISSP, GOLGB1, PIK3CA, CCDC188, ARAP2, UBLCP1, ZNF268, NDUFV3, CRHBP, LYL1, ERCC6L2, TICAM1, CYP2D6, MAMDC2, RBM34, C1QTNF4, CCL3L3, PEX39, SPINT2, NCKAP5L, JCAD, THOC2, DHX32, OSMR, NREP, ZNF37A, CASP8AP2, MTERF1, NBPF15, CAPN11, NPAT, EVPL, IFT80, RETN, ZNF521, ZBED5, LIX1, TRIP11, TPR, LZTFL1, POFUT1, DEFA1, NOMO3, UGT2B11, ASB13, CCL7, SEC31B, ETAA1, COQ2
Column: Table_1.xlsx-sheet1-Gene_name
Caption: Differentially expressed genes of the CR group  Click here for additional data file

Paper: PMC8204089
